Source: Rummagene, which extracts columns of genes from supplementary tables. Genes are given as human symbols even where the study used another organism, and not in the table's order.

Genes (23): CLP1, CPSF1, CPSF2, CPSF3, CPSF4, CPSF6, CPSF7, CSTF2, CSTF2T, CSTF3, FIP1L1, NUDT21, PABPC1, PABPC4, PABPN1, PAPOLA, PAPOLB, PCF11, PPP1CA, PPP1CB, RBBP6, SYMPK, WDR33
Column: CFG2012-876893.nxml--Human
Caption: The species we analyzed from mouse to archaea are shown in Table 1. Tables **2**  Homologs of human polyadenylation factors in vertebrates, insects, sea urchin, and trypanosomes. Protein sequences of basal polyadenylation factors from human were compared to other species found in Table 1 to find the homologous factorsCPSF1CPSF2CPSF3CPSF4FIP1L1CSTF1CSTF2CSTF3CPSF6CPSF7AMFRCLP1PCF11PAPOLAPABPC1PABPC4PABPN1WDR33RBBP6PPP1CCPPP1CB

Genes (21): AMFR, CLP1, CPSF1, CPSF2, CPSF3, CPSF4, CPSF6, CPSF7, CSTF1, CSTF2, CSTF3, FIP1L1, PABPC1, PABPC4, PABPN1, PAPOLA, PCF11, PPP1CB, PPP1CC, RBBP6, WDR33
Column: CFG2012-876893.nxml--Mouse

Paper: PMC3287031
